Paper: PMC9204354
Gene lists read by software from the paper's tables and supplementary files (Rummagene). Names were converted to human gene symbols, whatever the organism studied; row order is not kept.

Column: fonc-12-873994.nxml--Stem_cell_markers
Caption: for lung CSC, including surface and intracellular markers, is discussed below. Tables 1 , **2**  Potential small cell lung cancer stem cell markers, structures, and functionsSurface markers, CDCD24CD44CD87/uPARCD90CD133CD166Surface markers, not CDEpCAMABCG2PODXL1PTCHIntracellular markersALDHSOX2OCT4BMI1
Genes (11): ABCG2, ALCAM, BMI1, CD24, CD44, PODXL, POU5F1, PROM1, PTCH1, SOX2, THY1
